Paper: PMC12022156
Source: Rummagene, which extracts columns of genes from supplementary tables. Genes are given as human symbols even where the study used another organism, and not in the table's order.

Column: 41598_2025_Article_98901.nxml-Table_3-Gene
Genes (7): CALCA, PTGS2, CXCL10, NANOS2, IL6, IL18, IL10

Column: 41598_2025_98901_MOESM2_ESM.xlsx-Sup_Table_S6-Supplementary_table_S6_Details_of_TF_enrichment_analyses
Genes (124): FOS, ATM, RELA, FOXP3, HDAC3, GLI1, MYB, E2F1, NFKBIA, STAT1, NR3C1, HIC1, STAT5B, HDAC9, FOXM1, NFIL3, HOXA9, KLF2, IRF1, CREBBP, TFAP2C, EGR1, TFDP1, HDAC7, MECP2, CTNNB1, SRF, APEX1, ETV4, NFKB1, SOX9, RUNX1, YBX1, OTX2, FOSL2, RB1, NKX3-1, EGR2, CREB1, GATA6, PTTG1, PARP1, E2F3, KDM4B, MYC, ETS2, TP53, STAT2, SPI1, JUN, AR, ELK1, BCL6, XBP1, LEF1, MYCN, DDIT3, HNF4A, PAX2, STAT3, RARA, ZNF382, SP1, NR1H4, E2F4, SIRT1, NF1, NR1I2, NR0B1, ELF1, FOXO3, APC, TBX21, MED1, TNFAIP3, NPM1, IKBKB, REST, HOXD3, USF2, KLF10, CDX1, CREM, ATF4, ETS1, SP3, YY1, SREBF1, GATA2, ESR2, POU2F1, BRCA1, HIF1A, PGR, ATF1, TP73, GATA1, MTA1, HDAC1, GATA4, UHRF1, HDAC4, SP4, NFIC, FHL2, HDAC2, FOXA1, BCL3, TWIST1, NCOR1, STAT5A, PPARG, ARNT, CEBPA, NR5A1, STAT6, GATA3, TFAP2A, USF1, ING4, NR4A1, CEBPD, TCF7L2, SREBF2

Column: 41598_2025_98901_MOESM2_ESM.xlsx-Sup_Table_S7-Unnamed_3
Genes (10): HSP90AB1, AKT1, MCL1, TLR4, NFKB1, STAT3, PTGS2, MTOR, HSP90AA1, MMP2

Column: 41598_2025_98901_MOESM2_ESM.xlsx-Sup_Table_S7-Unnamed_6
Genes (10): PTGS2, AKT1, HSP90AA1, STAT3, MTOR, TLR4, MAPK3, NFKB1, HSP90AB1, ERBB2
